Gene lists read by software from the paper's tables and supplementary files (Rummagene). Names were converted to human gene symbols, whatever the organism studied; row order is not kept.

Genes (8): CXCL12, DIXDC1, DUSP6, IRF7, ITGA7, NEK2, NR3C1, PDK4
Column: tcr-12-06-1466.pdf-8-Unnamed_6

Genes (6): CXCL1, IRF7, ITGA7, NEK2, NR3C1, PDK4
Column: tcr-12-06-1466.pdf-8-DUSP6

Paper: PMC10331707
